Paper: PMC8928970
Source: Rummagene, which extracts columns of genes from supplementary tables. Genes are given as human symbols even where the study used another organism, and not in the table's order.

Column: cimb-44-00031.nxml--Gene_Name_and_GO_Terms
Caption: count of all proteins, divided by the total protein spectral count in a sample (**Table 1**)  Mean normalized spectral counts (±SD) as a measure of quantified abundance of proteins interacting with tACE in fresh (0 h control) and capacitated bovine sperm (n = 3) using liquid chromatography and tandem mass spectrometry (a,b: p < 0.05)AKAP4ODF2TFAKAP3ALBATP5F1BATP1A4HK1CABYRATP5A1
Genes (10): TF, ALB, AKAP4, HK1, CABYR, AKAP3, ODF2, ATP5F1A, ATP5F1B, ATP1A4
